Paper: PMC4475795
Gene lists read by software from the paper's tables and supplementary files (Rummagene). Names were converted to human gene symbols, whatever the organism studied; row order is not kept.

Column: fonc-05-00140.nxml--Gene_name
Caption: Along with GRP78, there are other glucose-regulated proteins in the family, such as GRP94 (HSPA90B**1**)  Glucose-regulated proteins in antiestrogen resistanceHSP90B1HSPA5HSPA9HYOU1PDIA3
Genes (5): HSPA9, HSP90B1, HYOU1, HSPA5, PDIA3
